Paper: PMC6372242
Gene lists read by software from the paper's tables and supplementary files (Rummagene). Names were converted to human gene symbols, whatever the organism studied; row order is not kept.

Column: v1.xml-Table_1-Unnamed_5
Genes (5): AHRR ALPG F2RL3 IER3 MYO1G
